Paper: PMC12450466
Source: Rummagene, which extracts columns of genes from supplementary tables. Genes are given as human symbols even where the study used another organism, and not in the table's order.

Column: joces-138-264096.nxml-Table_1-Name
Genes (40): BOP1, DDX21, DDX51, DHX33, DIMT1, DKC1, EIF6, FTSJ3, GRWD1, IMP4, ISG20L2, LAS1L, MAK16, MYBBP1A, NAT10, NHP2, NIP7, NOC4L, NOL9, PAK1IP1, PDCD11, POLR1E, POLR1G, POP5, PPAN, PWP1, PWP2, RPL13A, RPP38, RRP12, TAF1C, TBL3, URB2, UTP20, UTP23, UTP4, WDR18, WDR36, WDR74, WDR75

Column: joces-138-264096-TableS2.xls-r_0_2-CEBPZ
Genes (100): AFG2B, AIRIM, BIRC6, BOP1, CCDC137, DDX21, DDX31, DDX51, DDX54, DDX56, DHX33, DIMT1, DIS3, DKC1, DPH2, DPH5, EIF6, EXOSC10, EXOSC8, FDXR, FTSJ3, GEMIN6, GNL3, GRWD1, HEATR1, HSCB, HSPA14, ILF3, IMP4, ISG20L2, KRR1, KRT8, LAS1L, MAK16, MRTO4, MYBBP1A, NAT10, NHP2, NIFK, NIP7, NOC2L, NOC4L, NOL12, NOL9, NOP10, NOP16, NOP58, NOP9, NPM1, NSUN5, PAK1IP1, PDCD11, PELP1, PES1, PINX1, POLR1E, POLR1G, POLR1H, POP5, PPA1, PPAN, PTPMT1, PWP1, PWP2, RANBP2, RPF1, RPF2, RPL12, RPL13A, RPL23A, RPL35A, RPP14, RPP38, RRP1, RRP12, RRS1, SHQ1, SPRR2F, TAF1B, TAF1C, TBL3, TEX10, TIMM10, TIMM50, TPI1, TRMT112, TRMT6, TRMT61A, UPF1, URB2, UTP14A, UTP20, UTP23, UTP4, WDR18, WDR36, WDR74, WDR75, ZNF622, ZNHIT3

Column: joces-138-264096-TableS2.xls-r_0_2-Unnamed_2
Genes (46): AFG2B, AIRIM, BIRC6, CCDC137, DDX31, DPH2, DPH5, EXOSC10, EXOSC8, FDXR, GEMIN6, GNL3, HEATR1, HSPA14, ILF3, KRR1, MRTO4, NIFK, NOC2L, NOP10, NOP58, NOP9, NPM1, NSUN5, PINX1, POLR1H, PPA1, PTPMT1, RANBP2, RPF1, RPF2, RPL12, RPL23A, RPL35A, RRS1, SHQ1, TAF1B, TEX10, TIMM10, TPI1, TRMT112, TRMT6, TRMT61A, UPF1, UTP14A, ZNF622

Column: joces-138-264096-TableS2.xls-r_0_2-NOC2L
Genes (94): AATF, ABT1, ANKRD65, ARCN1, BCCIP, BOP1, CALML6, CEBPZ, CWC22, DBR1, DDX21, DDX49, DDX51, DDX54, DHX33, DIMT1, DIS3, DKC1, EIF6, EXOSC4, EXOSC5, EXOSC7, FARSB, FCGR1A, FTSJ3, GFER, GRWD1, GTF3C5, HSCB, IMP4, ISG20L2, KANSL1, KRT8, LAGE3, LAS1L, MAK16, MARS1, MYBBP1A, NAT10, NHP2, NIP7, NLE1, NOC4L, NOL10, NOL9, NOM1, NOP16, PAK1IP1, PDCD11, PES1, POLR1E, POLR1G, POP1, POP5, POP7, PPAN, PSMA1, PSMD1, PWP1, PWP2, RBM19, RCC1, RCL1, RPL13A, RPL36A, RPP38, RPS2, RPSA, RRN3, RRP12, RRP9, SMG1, SMIM1, SNRPD3, SPRR2F, TAF1C, TBL3, THOC2, TIMM22, TIMM29, TIMM50, TSG101, TSR1, URB2, UTP18, UTP20, UTP23, UTP25, UTP4, WDR18, WDR36, WDR74, WDR75, ZNHIT3

Column: joces-138-264096-TableS2.xls-r_0_2-Unnamed_6
Genes (44): AATF, ABT1, ANKRD65, ARCN1, BCCIP, CALML6, CEBPZ, CWC22, DBR1, DDX49, EXOSC4, EXOSC5, EXOSC7, FARSB, GFER, GTF3C5, KANSL1, LAGE3, MARS1, NLE1, NOL10, NOM1, POP1, POP7, PSMA1, PSMD1, RBM19, RCC1, RCL1, RPL36A, RPS2, RPSA, RRN3, RRP9, SMG1, SMIM1, SNRPD3, THOC2, TIMM22, TIMM29, TSG101, TSR1, UTP18, UTP25

Column: joces-138-264096-TableS2.xls-r_0_2-NOC3L
Genes (34): AFG2A, CEND1, CRNN, DDX55, DDX56, DIS3, FCGR1A, GRAP, KRT8, LCE1F, LCE2C, NOL12, NOP16, NVL, ODR4, OR10G2, PELP1, PES1, RPP14, RPP30, RRP1, RSL1D1, SIGLEC6, SLC6A15, SPATA31D1, TENT4B, TIMM50, TMA16, UFSP2, URB1, WDR12, WDR3, YWHAZ, ZNF727

Column: joces-138-264096-TableS2.xls-r_0_2-Unnamed_10
Genes (23): AFG2A, CEND1, CRNN, DDX55, GRAP, LCE1F, LCE2C, NVL, ODR4, OR10G2, RPP30, RSL1D1, SIGLEC6, SLC6A15, SPATA31D1, TENT4B, TMA16, UFSP2, URB1, WDR12, WDR3, YWHAZ, ZNF727

Column: joces-138-264096-TableS2.xls-r_0_2-Unnamed_12
Genes (5): DIS3, KRT8, NOP16, PES1, TIMM50

Column: joces-138-264096-TableS2.xls-r_0_2-Unnamed_13
Genes (49): BOP1, DDX21, DDX51, DDX54, DHX33, DIMT1, DIS3, DKC1, EIF6, FTSJ3, GRWD1, HSCB, IMP4, ISG20L2, KRT8, LAS1L, MAK16, MYBBP1A, NAT10, NHP2, NIP7, NOC4L, NOL9, NOP16, PAK1IP1, PDCD11, PES1, POLR1E, POLR1G, POP5, PPAN, PWP1, PWP2, RPL13A, RPP38, RRP12, SPRR2F, TAF1C, TBL3, TIMM50, URB2, UTP20, UTP23, UTP4, WDR18, WDR36, WDR74, WDR75, ZNHIT3

Column: joces-138-264096-TableS2.xls-r_0_2-Unnamed_14
Genes (10): DDX56, DIS3, KRT8, NOL12, NOP16, PELP1, PES1, RPP14, RRP1, TIMM50

Column: joces-138-264096-TableS2.xls-r_0_2-Unnamed_15
Genes (6): DIS3, FCGR1A, KRT8, NOP16, PES1, TIMM50

Column: joces-138-264096-TableS2.xls-r_0_3-CEBPZ
Genes (15): AIRIM, DDX54, DKC1, GRWD1, LAS1L, NAT10, POLR1E, PWP1, RPL13A, RPL23A, RRS1, TBL3, UTP4, WDR36, WDR74

Column: joces-138-264096-TableS2.xls-r_0_3-NOC2L
Genes (6): KRT8, LAS1L, PPAN, RPL13A, TIMM50, WDR36
